Paper: PMC9685748
Gene lists read by software from the paper's tables and supplementary files (Rummagene). Names were converted to human gene symbols, whatever the organism studied; row order is not kept.

Column: ao2c05698.nxml--Unnamed_1
Caption: according to the Chinese Nation standards (GB/T 215-2003 and GB/T 214-2007). As shown in **Table 2**  Distribution of Total Sulfur and Form Sulfur in Coal Samplesasample IDG1G2G3G5G7G8G6G4S1S3S4S2S5S6
Genes (8): BAG6, C6orf47, CLIC1, GPANK1, MSH5, PRB3, PSMD1, RPS5
